Paper: PMC9220854 (part 3 of 4)
Gene lists read by software from the paper's tables and supplementary files (Rummagene). Names were converted to human gene symbols, whatever the organism studied; row order is not kept.

Column: jciinsight-7-153045-s290.xlsx-Stem_and_progenitor_cells-CD166Hi
Caption: Supplemental table 4
Genes (378): ABCC1, ACADSB, ACSS3, ACVR1C, ADCY8, ADRA2A, AGR3, AGT, ALDH1L2, AMBP, AMIGO2, AMPD3, ANGPT4, ANKRD22, AP3B2, APBA1, APCDD1, AQP4, ARHGAP24, ARHGEF28, ARID5B, ARMCX3, ASIC5, ASNS, ASPH, ATM, ATOH1, ATP10A, ATP11A, ATP13A3, AXIN2, B4GALT2, BAMBI, BCL9, BHLHA15, BICD1, BMAL2, BMP7, C1GALT1, C1QTNF1, C1RL, CASR, CBFA2T3, CCN1, CCNG1, CCPG1, CCRL2, CD24, CD244, CDCA7, CDK17, CDK6, CELSR1, CFI, CGNL1, CHGA, CHGB, CHRM3, CHRNB4, CHST15, CHST2, CLN6, CLPS, CLSTN2, CPD, CRACR2A, CREB3L4, CRMP1, CTTNBP2, CXCR4, CXXC5, CYBRD1, CYP2E1, DACH1, DAGLA, DAPK1, DDO, DEFA3, DEFA5, DENND4A, DHTKD1, DIXDC1, DKK3, DLL3, DMXL2, DNAJC12, DPP6, DPYSL2, EDA2R, EGR2, ENTPD3, EPHB3, EPM2A, ERGIC1, ERN2, ETS1, F2, FAM174B, FAM222A, FBXO21, FGF14, FGFRL1, FNDC3A, FNDC3B, FNIP2, FOXA2, FOXA3, FOXP2, FRY, FUT1, FZD9, GABBR1, GABBR2, GALNT12, GALNT5, GARIN4, GCG, GCNT3, GDAP1L1, GHRL, GLP1R, GOLM2, GPER1, GPT2, GPX3, GRAMD1A, GRM4, GRPEL2, GRPR, HABP2, HEPACAM2, HES7, HGFAC, HID1, HIVEP3, HMGCS2, HOMER2, HOOK1, HPD, HS3ST3B1, HSPB8, HTR4, IAPP, IFFO2, IGDCC4, IGF1R, IGSF11, IL6R, INF2, INHA, INPP5F, INSRR, INTS6L, IQSEC1, IRAK3, IRS1, ITLN1, IVNS1ABP, KATNAL1, KCNAB3, KCNH2, KCTD7, KIF19, KIF21A, KIF26B, KIT, KLB, KLF12, KLHDC8A, LAMA5, LAMB1, LAMC1, LBH, LCP1, LEFTY1, LGMN, LGR4, LGR5, LIMCH1, LY6E, LZTS1, MAGED1, MAN1C1, MAN2A1, MAN2A2, MANSC1, MAP1B, MAPK12, MBNL3, MCC, MCF2L, MCTP2, MECOM, MGLL, MIB1, MITF, MKX, MLPH, MMP20, MMP7, MRGPRE, MSI1, MVB12B, MYCBP2, MYLIP, MYO1B, MYOF, MYRIP, NAV1, NEDD4, NEUROD1, NHERF2, NKD1, NKX2-2, NOTCH4, NPAS4, NR4A1, NRBP2, NRP2, NUCB2, NUPR1, OLFM4, OSBP2, PACSIN1, PAIP2B, PANX2, PBX3, PCLO, PCMTD1, PCSK1, PCYT1B, PDE8A, PDIA2, PDZRN3, PEG3, PELI2, PGC, PGLYRP1, PHLDB2, PITPNM2, PIWIL4, PLA2G2A, PLA2G2F, PLAGL1, PLCB1, PLCB4, PLXNA3, PLXNB1, PNLIPRP2, PNMA2, PNMA8B, POGK, PRELP, PRICKLE1, PRKN, PROX1, PRPS2, PRUNE2, PSD3, PTGS2, PTPRM, PTPRN, PTPRN2, PTPRT, PTPRU, PYCR1, QSER1, QSOX1, RAB15, RAB27A, RAB27B, RAB3D, RAMP1, RAP1GAP, RASD2, RASEF, RASSF4, RCAN3, RCN1, REEP5, REG4, RFC1, RGMB, RGS4, RNASE1, RNF39, SAMD5, SCT, SELENOM, SEMA3F, SERGEF, SERPINF2, SFMBT2, SH3PXD2A, SHC2, SHISA2, SIDT1, SIRPA, SIX4, SLC12A2, SLC14A1, SLC16A7, SLC1A4, SLC1A5, SLC26A9, SLC27A1, SLC2A13, SLC36A4, SLC41A1, SLC7A4, SLC9A7, SLIT1, SLIT2, SMIM14, SMOC2, SNAP25, SNTB1, SNX33, SOAT1, SORBS2, SORCS2, SOX9, SPCS3, SPDEF, SPINK4, SPOCK2, SST, STX17, STXBP6, SYN2, SYNE4, SYPL1, SYT13, SYT3, SYT7, SYTL2, SYTL5, TACC1, TANC2, TBC1D16, TBC1D30, TCEAL9, TCF12, TENM4, TENT5C, TFCP2L1, THBS1, THSD4, THSD7A, TIFA, TM4SF4, TMED6, TMEM59L, TNFRSF11B, TNFSF15, TOX, TPH1, TRAM1, TRIM44, TSPAN1, TSPAN33, TTC28, TTC7B, TTC8, UNC5A, UNC79, USP31, VIPR2, VLDLR, WFIKKN2, WIF1, WNT3, ZBTB38, ZC3H12B, ZDHHC14, ZFHX3, ZFP14, ZNRF3

Column: jciinsight-7-153045-s290.xlsx-Stem_and_progenitor_cells-LRIG1
Caption: Supplemental table 4
Genes (327): A4GALT, ABCA9, ABHD15, ACTG2, ACYP2, ADAM19, ADCY2, ADCYAP1R1, ADGRE1, AHRR, AK4, AKT3, ANKRD22, ANXA3, ANXA8, AOAH, APOBEC1, APOC2, APOE, AQP4, AQP8, ARAP3, ARHGAP25, ARHGAP30, ARHGAP45, ARHGDIB, ARHGEF6, ARMC3, ASB11, ATP12A, AXL, BANK1, BST1, C1QA, C1QB, C1QC, C3, C3AR1, C5AR1, CAPN2, CCL2, CCL3, CCL5, CCL7, CCR1, CCR2, CCR5, CD180, CD2, CD300A, CD300LD, CD33, CD3E, CD3G, CD48, CD52, CD53, CD7, CD72, CD86, CD8A, CD8B, CD93, CD96, CDKN1A, CEACAM20, CEND1, CFH, CFHR2, CHPF, CKMT2, CLDN8, CLEC6A, CMKLR1, COL3A1, CORO1A, COX6A2, CPN2, CPT1B, CRISP3, CSF1R, CSF3R, CTSE, CTSW, CUBN, CX3CR1, CYBB, CYFIP2, CYTH4, DAB2, DCN, DHRS9, DHX58, DNASE1L3, DOCK10, DOCK2, EEIG2, EFHD1, EGFLAM, EIF4EBP3, EMP1, ENO3, ENPP7, ENTPD1, EPHB1, EPHB6, ETHE1, F13A1, FA2H, FAM161A, FCER1G, FCGR1A, FCGR2B, FCHO1, FHL1, FMNL1, FN1, FNDC7, FSCN1, FXYD4, FXYD5, GAST, GATA3, GBP1, GBP2, GCSAM, GDA, GGH, GGTA1, GIMAP6, GIMAP7, GJB5, GKN1, GKN2, GPR65, GPRC5A, GRIN1, GSDMC, GSG1, GZMA, GZMB, HAO2, HAVCR2, HDAC9, HDGFL3, HFM1, HK3, HSD17B2, HYDIN, IFIT1, IFIT2, IGFLR1, IKZF1, IKZF3, IL10RA, IL18, IL18RAP, IL1B, IL1RN, IL21R, IL2RB, IL33R, IL36B, IL7R, IRF4, ISG15, ITGA4, ITGAL, ITGAX, ITGB2, ITK, JCHAIN, KCNIP2, KCNJ10, KIF1A, KLF8, KLHDC9, KLRD1, LAIR1, LAPTM5, LBP, LCP2, LGALS3, LHFPL2, LILRA6, LILRB4, LIPA, LPO, LRG1, LSP1, LY86, LYNX1, MAL, MALL, MAN1C1, MBOAT1, MEF2C, MEP1A, MMP13, MPEG1, MS4A1, MSN, MT-ATP8, MT-CO1, MT-ND3, MT-ND4L, MUCL3, MXD1, MYOF, NCCRP1, NCF4, NCKAP1L, NID1, NKG7, NLRP10, NMB, NOVA2, NR1I4, OMP, OTULINL, P2RY10, PALM2AKAP2, PARVG, PAX8, PDZK1IP1, PILRA, PLAU, PLB1, PLD4, PLEKHO2, PLOD2, PLSCR2, PMP22, PPFIA3, PRG4, PRKCQ, PTAFR, PTK6, PTPN22, PTPRC, RAB3IL1, RASGRP1, RCSD1, RDH16, RESP18, RFTN1, RGS1, RHOC, RHOD, RHOF, RNF207, ROBO2, RTL5, RUNX3, S100A14, SAA1, SAA2, SAA4, SACK1C, SASH3, SAXO1, SDCBP2, SELENBP1, SELPLG, SFRP1, SH2D2A, SHC4, SIRPA, SLA, SLAMF7, SLC13A2, SLC15A1, SLC15A3, SLC24A3, SLC25A34, SLC26A1, SLC2A3, SLC37A2, SLC40A1, SLC41A3, SLC45A3, SLC51B, SLC5A7, SLC6A14, SLFN5, SMPDL3A, SP100, SP6, SPI1, SSTR1, ST8SIA5, ST8SIA6, SULT1B1, SYCN, SYNE1, TFF1, TGM3, THY1, TICAM2, TIPE2, TLR8, TM6SF1, TMEM116, TMEM140, TNFRSF8, TNIP3, TNNI1, TNS1, TPPP3, TRAF1, TRAF3IP3, TRPM6, TRPV1, TRPV2, TRPV3, TRPV6, TUBA8, TYROBP, UNC119, UNC80, UPP1, WDFY4, WT1, ZBP1, ZBTB32, ZBTB7C, ZEB2

Column: jciinsight-7-153045-s290.xlsx-Stem_and_progenitor_cells-Lgr5_ISC_Munoz2012_Lgr5-GFPHigh_ISC; jciinsight-7-153045-s290.xlsx-Lgr5_stem_cells-Munoz2012_Lgr5-GFPHigh_ISC
Caption: Supplemental table 4
Genes (461): ACOT1, ACSM3, ACSS1, ACSS2, ACVR2B, ADNP, ADRA2A, AFAP1, AFAP1L1, AGR3, AK7, ALDH7A1, ALMS1, ANGPT2, APCDD1, APEX1, APP, AQP1, AQP4, ARHGAP35, ARHGAP39, ARHGEF28, ARHGEF4, ARID5B, ARL4C, ARSB, ASCL2, ASPM, ATG16L2, ATM, ATP11A, ATR, ATRX, ATXN10, AXIN2, BAG2, BCKDHA, BCKDHB, BCL11A, BCL11B, BCL2, BCL7A, BLNK, BPHL, BRCA2, BRD8, CACHD1, CASP12, CBX2, CBX6, CC2D2A, CCDC18, CCNB1, CD320, CD44, CDC42EP1, CDCA5, CDCA7, CDK4, CDK6, CDO1, CENPF, CEP192, CERS6, CGNL1, CHCHD6, CHEK1, CHEK2, CIBAR1, CIITA, CITED4, CKAP2, CLCA1, CLCA2, CLCA4, CLIC4, CLIC6, CLU, CNN3, CPN1, CPQ, CPS1, CROCC, CSAD, CSNK1E, CTTNBP2, CYP2E1, DACH1, DAPK2, DCT, DCTD, DDB2, DDO, DKC1, DMPK, DNAJC9, DOCK11, DPYSL5, DTD1, DTL, DTX4, DYNC2H1, EFNA4, EHF, ELL3, ELMO1, EMP2, ENGASE, ENPP1, ENTREP3, EPHA4, EPHB2, EPHB3, ERI1, ERI2, ESAM, ESCO2, ESRRG, ETV6, EVL, FADS1, FAM120C, FAM13A, FAM171A1, FARP1, FBXO21, FGD1, FGFR4, FHDC1, FHIT, FHL2, FLNA, FLOT2, FMNL2, FOXP4, FRAS1, FSTL1, FTO, FZD2, FZD7, GABBR1, GAS6, GINS1, GINS4, GKAP1, GLRX, GPER1, GPLD1, GPRASP3, GRAMD1A, GRB7, GREB1, GRK3, GTF2I, HAUS4, HELLS, HES1, HIRIP3, HK2, HMBOX1, HMGA1, HMGA2, HMGB3, HMGCS2, HMGN1, HUNK, ICE2, IFFO2, IFITM2, IFITM3, IFT122, IL17RD, ILF3, IMMP2L, IMPDH2, INCENP, INSR, IRF2BP2, IRS1, ISG20L2, ISYNA1, ITGA1, IVD, KANK1, KCNE3, KCNQ1, KIF12, KIF20A, KLHL23, KLHL24, KLHL8, KRT23, L3MBTL3, LANCL1, LARGE1, LCP1, LECT2, LGR5, LHPP, LIMK2, LIPT2, LPAR6, LRIG1, LYPLAL1, LYSMD2, LZTS2, MACROD1, MAGED1, MAN2A2, MARCKSL1, MARVELD1, MBP, MCC, MCM2, MCM3, MCM4, MCM5, MCM6, MCM7, MCM8, MDN1, MECOM, MECP2, METTL15, MEX3A, MFGE8, MGA, MIF, MLH3, MLXIP, MPP3, MPZL1, MPZL3, MRTFB, MSH2, MSI1, MTUS1, MYC, MYCBP2, MYCL, MYO1B, NAP1L1, NAPEPLD, NAV1, NCOR2, NEIL1, NEMP1, NFIA, NFIB, NFIC, NGEF, NHP2, NME4, NMRAL1, NOD1, NOTCH1, NOXA1, NR2E3, NRG4, NRM, NRN1, NRTN, NSD2, NSMF, NT5C3B, NUBPL, NUP210, NUSAP1, OBI1, OLFM4, PAICS, PALB2, PBLD, PBX1, PCDH8, PCK2, PDE3B, PDE8B, PDGFA, PDP1, PDS5B, PDXK, PELI2, PHC1, PHF20, PHF6, PHGDH, PHLDB2, PHLPP1, PICALM, PKIG, PLA2G4A, PLCE1, PLEKHB1, PLPP3, PLSCR3, PLXNB1, PNPLA7, POGK, POGLUT1, POLA2, POLE, POLI, POLR1A, POLR1E, POU2F1, PPAT, PPM1F, PPP1R1B, PPP1R9A, PRELP, PRKACB, PRKD3, PROM1, PRPF40B, PRRC2B, PRSS23, PSD3, PSIP1, PSRC1, PTPRM, PTPRO, PTPRS, RAD50, RAD51B, RASA3, RASL11B, RASSF4, RASSF5, RBM38, RCCD1, RDH16, RGMB, RGS12, RHBDF1, RHOBTB3, RIDA, RNF2, RNF32, RNF43, RPA2, RPRD1A, RRP1B, RTN4, S100PBP, SCML4, SCN2B, SDSL, SEMA3B, SEMA7A, SESN3, SFRP5, SGK1, SHISA2, SINHCAF, SIPA1L1, SLC12A2, SLC14A1, SLC16A13, SLC19A2, SLC1A3, SLC23A3, SLC25A4, SLC27A1, SLC39A10, SLC44A2, SLCO3A1, SMAD5, SMARCD3, SMO, SMOC2, SMPX, SNTB2, SNX10, SOAT1, SORBS2, SORCS2, SOX4, SOX9, SP5, SPATA13, SPATA24, SPICE1, SPIN1, SRL, STK39, STMN1, SUN2, SURF2, SYCN, TBC1D19, TBC1D4, TBC1D9, TCAF1, TCAF2, TCF7, TEAD2, TEX9, TFPI, TGIF1, TGIF2, THUMPD2, TIA1, TIAM1, TIFA, TIMELESS, TIPE1, TLE3, TLR2, TMEM132A, TMEM237, TMEM9, TMX4, TNFRSF19, TNFSF10, TNS3, TNS4, TRIM24, TRIM28, TRIM32, TRIM37, TRIM44, TRIT1, TSPAN5, TTC21B, TTC23, TTK, TTPA, TUBB2B, TXNDC16, UHRF2, UNG, UROD, UTRN, VDR, VGLL4, VNN1, WDR35, WDR55, WDR90, WEE1, WWP1, WWTR1, XPC, XRCC5, YAP1, ZBTB12, ZBTB25, ZBTB38, ZC3HAV1L, ZFHX3, ZFP90, ZMYM1, ZMYM2, ZMYM3, ZMYM4, ZNF292, ZNF318, ZNF496, ZNRF3, ZRANB3

Column: jciinsight-7-153045-s290.xlsx-Stem_and_progenitor_cells-Lgr5_ISC_colon_Murata2020_Lgr5_Stem-Cell_Colon_Total; jciinsight-7-153045-s290.xlsx-Lgr5_stem_cells-Murata2020_Lgr5_Stem-Cell_Colon_Total
Caption: Supplemental table 4
Genes (374): ACOT1, ACSM3, ACSS1, ACSS2, ACVR2B, ADNP, ADRA2A, AFAP1, AFAP1L1, AGR3, AK7, ALDH7A1, ANGPT2, APEX1, APP, AQP1, AQP4, ARHGAP39, ARID5B, ARSB, ASCL2, ASPM, ATG16L2, ATRX, ATXN10, AXIN2, BAG2, BCKDHA, BCKDHB, BCL11A, BCL11B, BCL2, BCL7A, BLNK, BPHL, BRD8, CACHD1, CBX2, CBX6, CCDC18, CCNB1, CD320, CD44, CDC42EP1, CDCA5, CDCA7, CDK4, CDK6, CDO1, CENPF, CGNL1, CHCHD6, CHEK1, CHEK2, CIBAR1, CIITA, CITED4, CKAP2, CLCA2, CLCA4, CLIC4, CLIC6, CLU, CNN3, CPN1, CPS1, CSAD, CSNK1E, CTTNBP2, DACH1, DAPK2, DCTD, DDB2, DKC1, DMPK, DNAJC9, DTD1, DTL, DTX4, EFNA4, EHF, ELL3, ELMO1, EMP2, ENGASE, ENPP1, ENTREP3, EPHA4, EPHB2, EPHB3, ERI1, ERI2, ESAM, ESCO2, ESRRG, ETV6, FADS1, FAM13A, FAM171A1, FARP1, FBXO21, FGD1, FGFR4, FHDC1, FHIT, FHL2, FLOT2, FOXP4, FTO, FZD2, FZD7, GAS6, GINS1, GINS4, GKAP1, GLRX, GPLD1, GPRASP3, GRAMD1A, GRB7, GREB1, GTF2I, HAUS4, HELLS, HES1, HIRIP3, HK2, HMBOX1, HMGA1, HMGA2, HMGB3, HMGCS2, HMGN1, HUNK, ICE2, IFITM2, IFITM3, IFT122, ILF3, IMMP2L, IMPDH2, INCENP, INSR, IRF2BP2, ISG20L2, ISYNA1, ITGA1, IVD, KANK1, KCNE3, KCNQ1, KIF12, KIF20A, KLHL23, KLHL24, KLHL8, KRT23, L3MBTL3, LANCL1, LCP1, LGR5, LHPP, LIMK2, LIPT2, LPAR6, LRIG1, LYPLAL1, LYSMD2, LZTS2, MACROD1, MAGED1, MARCKSL1, MARVELD1, MBP, MCC, MCM2, MCM3, MCM4, MCM5, MCM6, MCM7, MCM8, MECOM, MECP2, MFGE8, MGA, MIF, MLH3, MLXIP, MPP3, MPZL1, MPZL3, MRTFB, MSH2, MTUS1, MYC, MYCBP2, MYO1B, NAP1L1, NAPEPLD, NCOR2, NEIL1, NEMP1, NFIA, NFIB, NFIC, NGEF, NHP2, NME4, NMRAL1, NOD1, NOTCH1, NOXA1, NR2E3, NRM, NRTN, NSD2, NUBPL, NUP210, NUSAP1, OBI1, PAICS, PALB2, PCK2, PDE3B, PDE8B, PDGFA, PDP1, PDS5B, PDXK, PELI2, PHF20, PHF6, PHGDH, PHLPP1, PICALM, PKIG, PLA2G4A, PLCE1, PLPP3, PLSCR3, PNPLA7, POGK, POGLUT1, POLA2, POLE, POLI, POLR1A, POLR1E, POU2F1, PPAT, PPM1F, PPP1R1B, PRELP, PRKACB, PROM1, PRPF40B, PRRC2B, PRSS23, PSIP1, PSRC1, PTPRM, PTPRO, PTPRS, RAD50, RASA3, RASL11B, RASSF4, RBM38, RCCD1, RDH16, RGMB, RHBDF1, RIDA, RNF2, RNF32, RNF43, RPA2, RRP1B, RTN4, SCML4, SCN2B, SDSL, SEMA3B, SESN3, SGK1, SHISA2, SINHCAF, SIPA1L1, SLC12A2, SLC16A13, SLC19A2, SLC23A3, SLC25A4, SLC27A1, SLC39A10, SLC44A2, SMAD5, SMO, SMOC2, SMPX, SNTB2, SNX10, SOAT1, SORBS2, SORCS2, SOX4, SOX9, SP5, SPATA13, SPATA24, SPICE1, SPIN1, SRL, STK39, STMN1, SURF2, SYCN, TBC1D19, TBC1D4, TCAF1, TCAF2, TCF7, TEAD2, TEX9, TFPI, TGIF1, THUMPD2, TIA1, TIFA, TIMELESS, TIPE1, TLE3, TLR2, TMEM132A, TMEM9, TNFSF10, TNS3, TNS4, TRIM24, TRIM28, TRIM32, TRIM37, TRIM44, TRIT1, TSPAN5, TTC21B, TTC23, TTK, TXNDC16, UHRF2, UNG, UROD, UTRN, VDR, VGLL4, VNN1, WDR55, WDR90, WEE1, WWP1, XPC, XRCC5, YAP1, ZBTB25, ZBTB38, ZFP90, ZMYM1, ZMYM2, ZMYM3, ZNF292, ZNF496, ZNRF3, ZRANB3

Column: jciinsight-7-153045-s290.xlsx-Lgr5_stem_cells-Yan2017-ISC-Lgr5-Cre_Pos_UP
Caption: Supplemental table 4
Genes (1110): AAAS, AATF, ABCC1, ABCE1, ABHD14A, ACOT1, ACP3, ACSM3, ACSS1, ACSS2, ACTN1, ADGRF1, ADGRG1, ADGRL1, ADGRL2, ADI1, ADORA1, ADPGK, ADRA2A, ADSL, AFAP1, AFAP1L1, AGBL5, AGO1, AGPAT4, ALDH1B1, ALDH5A1, ALG8, ALMS1, AMD1, AMER1, AMIGO1, AMOT, AMOTL1, AMPD2, AMPH, AMZ2, ANAPC5, ANGPT2, ANGPT4, ANKLE1, ANKRD13B, ANKRD26, ANP32A, ANP32B, AQP1, AQP4, ARHGAP11A, ARHGAP35, ARHGAP39, ARHGAP8, ARHGEF10L, ARHGEF12, ARHGEF28, ARID5B, ARL4C, ARMC10, ARSB, ASCL2, ASNS, ASPM, ASS1, ATAD2, ATAD5, ATIC, ATM, ATOH8, ATP11A, ATXN7L1, AURKA, AURKB, AUTS2, AXIN2, B3GALNT2, BARD1, BBS1, BBS9, BBX, BCKDHB, BCL11A, BCL11B, BCL2, BCL7A, BCOR, BEND3, BEX3, BHLHA15, BLTP3A, BMP7, BOC, BORA, BRCA1, BRCA2, BUB1B, BZW2, C1QBP, CACHD1, CAD, CAMSAP1, CAP2, CARD10, CARD11, CBS, CBX3, CBX5, CBX7, CC2D2A, CCBE1, CCDC3, CCDC34, CCDC57, CCDC86, CCHCR1, CCL28, CCN1, CCNA2, CCNB1, CCNB2, CCND1, CCND2, CCNE1, CCNF, CCT2, CCT3, CCT4, CCT5, CCT6A, CD24, CD276, CD320, CD44, CD81, CD99L2, CDCA2, CDCA7, CDCA7L, CDH24, CDK1, CDK19, CDK2, CDK2AP1, CDK4, CDK5RAP2, CDK6, CDO1, CDT1, CEBPZ, CELSR1, CELSR2, CENPE, CENPF, CENPN, CENPT, CEP128, CEP192, CEP68, CEP78, CERS4, CETN3, CGNL1, CHAF1A, CHAF1B, CHEK2, CHRM3, CHST11, CHST15, CHST2, CIT, CITED4, CKAP2, CKAP2L, CLCA1, CLCA2, CLCA4, CLDN2, CLIC6, CLN6, CLPS, CNBP, CNN3, CNNM1, CNNM3, CNTRL, CNTROB, COQ8A, COTL1, CPS1, CPSF3, CREG1, CROCC, CRTC1, CSAD, CSNK1E, CSRP1, CSRP2, CTC1, CTNNAL1, CTPS1, CTTNBP2, CUL9, CYP2E1, CYRIA, DACH1, DAGLA, DCAF4, DCK, DCTD, DCTPP1, DDIT4, DDX10, DDX11, DDX18, DDX19A, DDX21, DDX27, DDX39B, DDX51, DEFA3, DEFA5, DEK, DENND4B, DEPTOR, DGCR8, DGKG, DHODH, DMD, DMPK, DMWD, DNA2, DNAJC18, DNAJC9, DNMT1, DOCK11, DPYSL5, DSN1, DTL, DTX4, DUSP7, DVL2, DYNC2I2, DYRK3, E2F1, E2F7, E2F8, ECD, ECT2, EEF1A1, EEF1B2, EEF1D, EEF1G, EFNA3, EFNA4, EGR2, EGR3, EHF, EIF3B, EIF3E, EIF3F, EIF3H, EIF3I, EIF3L, EIF3M, EIF4A1, EIF4B, ELAC2, ELK1, ELOVL5, EMC8, ENGASE, EPHA4, EPHB2, EPHB3, EPHB4, EPN3, ERCC2, ERFE, ERGIC1, ERI1, ESAM, ESF1, ESPL1, ESRRG, ETV6, EXO1, EXOSC1, EXOSC5, FADS1, FADS2, FADS3, FAM120C, FAM149A, FAM171A1, FAM222A, FAM53C, FANCA, FAR2, FARP1, FARSB, FASN, FBF1, FBL, FBXO21, FBXO31, FEN1, FERMT1, FGD1, FGF1, FGFBP1, FGFR4, FGFRL1, FHOD1, FILIP1L, FKBP4, FLNA, FNDC3B, FOXA2, FOXP4, FPGS, FRMD4A, FRMD4B, FSTL1, FTSJ3, FUBP1, FUNDC2, FUS, FZD2, FZD7, FZD9, G3BP1, G6PC3, GAR1, GART, GAS6, GEMIN4, GEMIN5, GET1, GGA2, GIGYF1, GIMAP5, GLUL, GM2A, GNL2, GNL3, GNPAT, GPATCH4, GPER1, GRAMD1A, GREB1, GRHL2, GRIK5, GRK3, GRWD1, GTF2I, GTF2IRD2, GTSE1, H2AC11, H2AC12, H2AC13, H2AC15, H2AC4, H2AC7, H2AX, H2AZ1, H3C2, H3C8, HABP2, HACD1, HAUS4, HAUS5, HDGF, HEATR1, HEATR3, HES1, HGH1, HIRIP3, HK2, HMGA1, HMGA2, HMGB1, HMGB2, HMGB3, HMGCS2, HMGN1, HMGN2, HNRNPA0, HNRNPA1, HNRNPL, HNRNPR, HNRNPU, HSF1, HSP90AA1, HSP90AB1, HSPD1, HSPE1, HSPG2, HTR4, HUNK, HUS1, IARS1, IER5L, IFFO2, IFITM2, IFITM3, IFT122, IGF1R, IGFBP4, IGSF11, IGSF8, IGSF9B, ILF2, ILF3, IMPA2, IMPDH1, IMPDH2, INCENP, INTS7, INTS9, IPO4, IPO5, IPO7, IPO9, IQCE, IQGAP3, IQSEC1, IRF2BP2, ISG20L2, ISYNA1, ITLN1, ITPRIPL1, IVD, IVNS1ABP, JADE2, JAML, JMJD7, KANSL2, KAT2A, KCNE3, KCNN4, KCNQ1, KCTD15, KHSRP, KIF11, KIF12, KIF15, KIF18A, KIF18B, KIF23, KIF24, KIF26B, KIZ, KLHL17, KLHL21, KLHL23, KLHL42, KLHL8, KNSTRN, KNTC1, LAMA5, LAMB2, LAMC1, LARGE2, LAS1L, LBH, LBR, LCP1, LDB1, LDLRAD3, LFNG, LGALS12, LGR5, LHPP, LIG1, LIMK2, LIPT2, LMNB1, LONP1, LRIG1, LRP4, LSM7, LYAR, LYRM9, LZTS3, MAD2L1, MAGED1, MAML2, MAML3, MAN2A2, MANSC1, MAP1S, MAP2K6, MARCKS, MARVELD1, MASTL, MAT2A, MAZ, MBD3, MBNL3, MBP, MCC, MCM10, MCM2, MCM3, MCM4, MCM5, MCM6, MCM7, MCPH1, MDC1, MDN1, MECOM, MELK, METAP2, METTL1, METTL13, MEX3A, MEX3D, MFGE8, MGME1, MIF, MIS18BP1, MKI67, MLH3, MLLT1, MLXIP, MMACHC, MMP14, MMP7, MMS22L, MNX1, MPP3, MPZL1, MRE11, MREG, MRI1, MRTO4, MSH2, MSH6, MSI1, MTA1, MTHFD1, MVB12B, MYB, MYBBP1A, MYBL2, MYC, MYCBP2, MYCL, MYO1B, NAA25, NAA40, NAA50, NACA, NAF1, NAP1L1, NAPEPLD, NAT10, NAV1, NBEAL2, NCAPD2, NCAPG2, NCAPH, NCBP1, NDC1, NDE1, NEDD4, NEK4, NFATC2, NFIA, NFIB, NFIC, NFIX, NFYA, NHP2, NHS, NINL, NIPSNAP1, NKD1, NKRF, NLE1, NME1, NMRAL1, NOA1, NOB1, NOC3L, NOC4L, NOD1, NOL6, NOL8, NOL9, NOLC1, NONO, NOP10, NOP14, NOP16, NOP2, NOP53, NOP56, NOP58, NOTCH1, NOTCH2, NPAT, NPM1, NR2E3, NR4A1, NRM, NRN1, NSUN2, NT5C3B, NTMT1, NUCKS1, NUCLEOLIN, NUF2, NUP133, NUP155, NUP188, NUP210, NUP214, NUP85, NUP93, NUSAP1, NUTF2, OAT, OLFM4, P2RY6, PA2G4, PABPC1, PABPC4, PACS1, PAICS, PALB2, PARP1, PARVA, PASK, PATZ1, PAXIP1, PBX1, PBX3, PCCA, PCDH8, PCGF6, PCK2, PCNA, PCYOX1L, PDCD4, PDS5B, PELI2, PELP1, PFAS, PGC, PGM2L1, PHC1, PHF20, PHF21B, PHGDH, PHLDB2, PHLPP1, PIDD1, PIEZO1, PIF1, PIK3AP1, PIK3IP1, PIK3R1, PIP4K2B, PITPNM2, PITRM1, PITX1, PKDCC, PKP1, PLA2G2A, PLA2G4A, PLA2G5, PLCD3, PLCE1, PLCH2, PLEKHB1, PLK1, PLP2, PLS3, PLXNA1, PLXNA3, PLXNB1, PMS1, PMS2, PNLIPRP2, POGK, POGLUT1, POLA1, POLA2, POLD1, POLD2, POLD3, POLE, POLQ, POLR1A, POLR1B, POLR1G, POMT1, POP1, PPAN, PPAT, PPIA, PPID, PPIE, PPIF, PPM1F, PPP1R14B, PPP1R26, PPP1R8, PPP1R9A, PPRC1, PRC1, PRDX4, PRELP, PRIM1, PRIM2, PRKD3, PRMT1, PRMT5, PRMT7, PROB1, PROM1, PROSER2, PRPF19, PRPF4, PRPS2, PRR11, PRR12, PRRC2B, PRSS23, PRSS8, PSAT1, PSIP1, PSMG2, PSRC1, PTCD3, PTCH1, PTK7, PTMA, PTPRM, PTPRS, PUS7, PXYLP1, QSER1, QSOX2, QTRT1, RACGAP1, RACK1, RAD18, RAD50, RAD51, RAN, RANBP1, RANGAP1, RANGRF, RASA3, RASSF4, RASSF5, RBBP4, RBBP7, RBBP8NL, RBM19, RBM3, RBM38, RBMXL1, RCC1, RCC2, RCL1, REPIN1, REPS1, RFC1, RFC2, RGCC, RGMB, RGS12, RHBDF1, RIF1, RIPOR1, RIPOR2, RNASE1, RNASEH2A, RNF122, RNF149, RNF157, RNF169, RNF38, RNF43, ROR2, RP9, RPA1, RPA2, RPL10, RPL10A, RPL11, RPL12, RPL13, RPL13A, RPL14, RPL15, RPL17, RPL18, RPL18A, RPL19, RPL21, RPL22, RPL23, RPL23A, RPL24, RPL26, RPL27, RPL27A, RPL28, RPL29, RPL3, RPL30, RPL31, RPL32, RPL35, RPL35A, RPL36, RPL36A, RPL37, RPL37A, RPL39, RPL4, RPL41, RPL5, RPL6, RPL7, RPL7A, RPL7L1, RPL8, RPL9, RPLP0, RPLP1, RPLP2, RPP38, RPS10, RPS11, RPS12, RPS13, RPS14, RPS15, RPS15A, RPS16, RPS17, RPS18, RPS19, RPS2, RPS20, RPS21, RPS23, RPS24, RPS25, RPS26, RPS27, RPS27A, RPS28, RPS29, RPS3, RPS4X, RPS5, RPS6, RPS7, RPS8, RPS9, RPSA, RPUSD2, RRM1, RRP12, RRP1B, RRS1, RSL1D1, RUVBL2, SAAL1, SCMH1, SCML4, SCN2B, SDC4, SEMA4C, SEMA4D, SEMA5A, SENP1, SERBP1, SESN3, SET, SF3A3, SF3B3, SFRP5, SGF29, SH3BP4, SH3PXD2B, SHISA2, SHISA7, SHMT1, SHMT2, SIGMAR1, SINHCAF, SIX5, SKA3, SLAIN1, SLC12A2, SLC16A11, SLC16A12, SLC16A13, SLC1A2, SLC1A3, SLC1A4, SLC1A5, SLC25A23, SLC27A1, SLC29A1, SLC29A2, SLC38A1, SLC38A4, SLC41A1, SLC44A2, SLC75A1, SLC7A1, SLC7A2, SLC7A5, SLC7A6, SLC9A5, SLCO3A1, SMARCA2, SMARCB1, SMARCC1, SMARCD2, SMC4, SMO, SMOC2, SMPD4, SMYD2, SMYD5, SNAPC4, SNRPB, SNRPD2, SNRPF, SNU13, SOAT1, SORBS2, SORCS2, SOX12, SOX4, SOX9, SPAG5, SPATA13, SPATS2, SRL, SRM, SRSF6, SSBP3, SSRP1, ST3GAL3, ST6GALNAC2, STARD5, STEAP3, STIL, STING1, STK39, STMN1, STRADA, SUMO2, SUN2, SUV39H1, SWAP70, SYDE2, SYN3, SYNGR1, SYPL1, TACC1, TAGAP, TAMALIN, TBC1D19, TBC1D4, TBC1D9, TCAF1, TCF19, TCF3, TCF7, TCOF1, TCP1, TDP1, TEAD1, TEAD2, TENT5C, TET1, TFAP4, TFB2M, TFDP1, TFRC, TGIF1, TGIF2, THADA, THAP12, THBS1, THOC3, THOP1, THUMPD1, TIAM1, TICRR, TIMELESS, TIMP3, TIPE1, TK1, TMA16, TMED6, TMEM109, TMEM132A, TMEM201, TMEM209, TMEM39B, TMEM63A, TMEM8B, TMEM9, TMPO, TNFRSF19, TNS3, TOP2A, TOPBP1, TOX, TOX3, TP53, TPX2, TRAIP, TRAP1, TRIM24, TRIM27, TRIM28, TRIM37, TRIM44, TRIP6, TRMT1, TRMT2A, TROAP, TSLIG3B, TSPYL2, TSR2, TTC21B, TTC27, TUBA1B, TUBB, TUBB2B, TUBGCP2, TWNK, TXLNA, TXNL4A, TXNRD3, UBA2, UBA52, UBALD1, UBAP2, UBE2C, UBE3D, UCK2, UHRF1, UNG, URB1, URI1, USP1, USP11, USP31, USP36, USP49, UTP14A, UTP15, UTP20, UTP25, UTP4, VANGL2, VARS1, VARS2, VGLL4, VSIG2, VWA2, WDHD1, WDR3, WDR36, WDR43, WDR46, WDR62, WDR77, WDR91, WEE1, WHRN, WNK2, WNK4, WWTR1, XPO5, XRCC6, XTBD1, XYLB, YBX3, YEATS2, ZAN, ZBED3, ZBTB12, ZBTB16, ZBTB38, ZC3H7B, ZDHHC1, ZDHHC8, ZFHX3, ZFP36L2, ZFP64, ZMYM3, ZMYND19, ZNF496, ZNRD2, ZNRF3, ZWILCH

Column: jciinsight-7-153045-s290.xlsx-Lgr5_stem_cells-Basak2017_UP-in-active-cycling-Lgr5_Pos
Caption: Supplemental table 4
Genes (220): AAAS, AACS, ACADSB, ACAT2, ACSS1, AGR2, AHCY, AK4, ALDOA, ANXA13, ANXA4, ARHGAP19, ATG9B, AURKA, B3GNT7, BANF1, BIRC5, BUB3, C1QBP, CAD, CARD11, CCNB1, CCNB2, CCND2, CDC25B, CDCA8, CDK1, CENPA, CENPW, CKB, CKS1B, CKS2, CMAS, CPOX, CTH, CTPS1, CYP51A1, DDT, DHCR7, DMBT1, DNPH1, DUT, DYNLL1, E2F4, EGLN3, EIF4EBP1, EIF5A, ERH, ERN2, ESPL1, ETV4, ETV5, FABP2, FABP5, FADS3, FAM117B, FAM162A, FAM3D, FASN, FBL, FDFT1, FDPS, FKBP11, FXYD3, GALE, GALNT12, GALNT6, GAPDH, GCAT, GCNT3, GEMIN6, GJB3, GLS2, GMDS, GOLM1, GOT2, GP1BB, GPX2, GSR, H2AX, H2AZ1, HIGD1A, HIRIP3, HMGCR, HMGCS1, HNRNPD, HSPA1A, HSPD1, HSPE1, IFITM3, INCENP, INSIG1, ISX, KCNN4, KLK1, KPNA2, L1CAM, LBR, LDHA, LDLR, LMNB1, LONP1, LRP8, LSM4, LSM7, LSS, LYAR, MCM3, METRN, MFSD2A, MIF, MMAB, MRPS5, MRTO4, MSMO1, MTHFD1L, MTHFD2, MVD, MVK, MYB, NAP1L1, NARS1, NHP2, NLRP6, NME1, NME2, NMRAL1, NOP10, NOP56, NOXA1, NPM1, NQO1, NSDHL, NUCLEOLIN, NUP188, NUP85, OXCT1, P4HA1, PAPLN, PCK2, PCSK9, PDIA5, PDIA6, PDK1, PFKL, PFKP, PGAM1, PGK1, PGM1, PGM2, PHB1, PHF5A, PHGDH, PHLDA2, PIMREG, PIR, PKN3, PLK1, PLP2, POC1A, PPIH, PPP1R14B, PRELID1, PSAT1, PSME3, PTHLH, RAN, RANBP1, RANGRF, RGCC, RPIA, RPL27, RPS2, RRAGA, RSU1, S100A14, S100A6, SAE1, SCD, SCD5, SEC61B, SHMT1, SHMT2, SLC16A3, SLC1A4, SLC29A1, SLC2A1, SNRPD2, SNRPF, SNRPG, SPAG5, SPINK4, SPIRE1, SPRR2B, SREBF2, STC2, STING1, TAGLN2, TBL3, TCOF1, TFF3, THRAP3, TICRR, TM7SF2, TMEM97, TMSB10, TOMM5, TOMM6, TOP2A, TPI1, TSFM, TSPAN1, TUBB4B, TWF2, UBE2C, UBE2S, UTP14A, VSTM2L, WARS1, YBX3

Column: jciinsight-7-153045-s290.xlsx-Lgr5_stem_cells-Basak2017_UP-in-quiescent-Lgr5_Pos
Caption: Supplemental table 4
Genes (467): AAAS, AACS, ABCC10, ABCG5, ABCG8, ACADSB, ACAT2, ACE2, ACP2, ACSS1, ACTA1, ADIPOR2, ADORA1, AGPAT3, AGR2, AHCY, AJUBA, AK4, ALDH18A1, ALDOA, ALDOB, ANG, ANPEP, ANXA13, ANXA4, AQP1, ARC, ARHGAP19, ARRDC3, ATF3, ATG9B, ATOSA, ATP1B1, AURKA, AVIL, B3GLCT, B3GNT7, BACE2, BACH1, BAIAP2L2, BANF1, BCL2L1, BCL2L11, BCL2L14, BCL6, BIRC5, BLNK, BTG2, BUB3, C1QBP, CAD, CAMK2B, CAMK2N1, CAPN1, CARD11, CARMIL3, CASP1, CASZ1, CAT, CBX6, CCL20, CCL25, CCN1, CCNB1, CCNB2, CCND2, CD63, CD74, CDC25B, CDC42EP1, CDCA8, CDHR5, CDK1, CENPA, CENPW, CIB2, CIDEA, CIRBP, CKB, CKS1B, CKS2, CLDN4, CLIC5, CMAS, CPLX2, CPM, CPOX, CREB3L3, CSF1, CSTF2T, CTH, CTPS1, CTRB1, CUL7, CX3CL1, CYP51A1, DAB1, DCLK1, DCT, DDIT3, DDT, DGAT1, DHCR7, DMBT1, DNASE1, DNPH1, DSP, DTX4, DUT, DYNLL1, E2F4, EDN1, EDN2, EEIG1, EFNA4, EGLN3, EGR1, EGR2, EGR4, EIF4EBP1, EIF5A, ENTREP1, EPHX2, ERH, ERN2, ESPL1, ETV4, ETV5, ETV6, EXOC3L4, FABP2, FABP5, FADS3, FAM117B, FAM120AOS, FAM162A, FAM171A1, FAM20B, FAM234A, FAM3D, FAM53B, FASN, FBL, FBLIM1, FBXO25, FDFT1, FDPS, FFAR3, FGF1, FGFRL1, FKBP11, FNIP2, FOS, FOSB, FOSL2, FRYL, FTH1, FXYD3, FYB1, GAB1, GABBR1, GALE, GALNT12, GALNT6, GANC, GAPDH, GCAT, GCNT3, GEMIN6, GJB3, GLRX, GLS, GLS2, GMDS, GOLM1, GOT2, GP1BB, GPX1, GPX2, GSR, H1-10, H1-2, H2AX, H2AZ1, HBEGF, HDAC11, HERPUD1, HIF3A, HIGD1A, HIRIP3, HMGCR, HMGCS1, HMGCS2, HMX2, HNRNPD, HPS4, HSPA1A, HSPD1, HSPE1, IFFO2, IFITM3, IGSF11, IL18, INCENP, INSIG1, IRF1, ISX, ITPR2, JUNB, KCNN4, KCNU1, KHK, KIF12, KLF10, KLK1, KPNA2, L1CAM, LAMB3, LBH, LBR, LDHA, LDLR, LEAP2, LECT2, LEF1, LGR5, LMNB1, LONP1, LRP8, LRRC26, LRRC51, LSM4, LSM7, LSS, LXN, LYAR, LYPD8, MAP3K2, MCF2L, MCM3, METRN, MFSD2A, MIF, MLXIPL, MMAB, MNMIP1, MOCS2, MOV10, MRPS5, MRTO4, MS4A10, MS4A18, MSMO1, MTHFD1L, MTHFD2, MVD, MVK, MYB, NAP1L1, NARS1, NAV1, NCEH1, NDRG1, NHP2, NKD1, NLRP6, NME1, NME2, NMRAL1, NOP10, NOP56, NOXA1, NPM1, NQO1, NR1D1, NR1H4, NR4A1, NSDHL, NUCLEOLIN, NUP188, NUP85, NUPR1, OAT, OXCT1, P4HA1, PABIR1, PAPLN, PARD6B, PCK2, PCSK9, PDE2A, PDGFA, PDGFB, PDGFRB, PDIA2, PDIA5, PDIA6, PDK1, PDK2, PDLIM2, PER1, PFKL, PFKP, PGAM1, PGC, PGK1, PGM1, PGM2, PHB1, PHF5A, PHGDH, PHLDA2, PIK3IP1, PIK3R1, PIMREG, PIPOX, PIR, PKN3, PLAC8, PLAGL2, PLIN2, PLK1, PLK2, PLP2, PNLIPRP1, PNRC1, POC1A, PPIH, PPP1R14B, PPP1R1B, PRELID1, PRKCD, PRR15L, PSAT1, PSMB10, PSME3, PTHLH, PTPRD, RAN, RANBP1, RANGRF, RARA, RASL11B, REG3G, RGCC, RNASE1, RNASE4, RNASEL, RNF167, RNF43, RORC, RPIA, RPL27, RPRML, RPS2, RRAGA, RSU1, RTN4RL1, S100A14, S100A6, S100G, SAE1, SCARF2, SCD, SCD5, SEC61B, SELENOP, SELENOW, SFTA2, SFXN3, SHISA5, SHMT1, SHMT2, SLC12A2, SLC16A3, SLC17A4, SLC1A4, SLC27A2, SLC29A1, SLC29A3, SLC2A1, SLC30A1, SLC34A2, SLC39A14, SLC5A1, SLC60A1, SNRPD2, SNRPF, SNRPG, SOAT1, SOCS2, SORBS2, SOX4, SP5, SPAG5, SPINK4, SPINT1, SPIRE1, SPRR2B, SPRYD3, SPSB1, SREBF2, STC2, STING1, STRIP1, SULT1C2, SYDE1, TAGLN2, TAPBP, TBC1D16, TBL3, TCAF2, TCEA3, TCOF1, TEP1, TFF3, TGFBI, THRA, THRAP3, TICRR, TM4SF4, TM7SF2, TMC5, TMEM117, TMEM184A, TMEM25, TMEM86A, TMEM97, TMSB10, TNNT2, TNS3, TOMM5, TOMM6, TOP2A, TPI1, TRIM2, TRPM5, TSFM, TSPAN1, TSPAN6, TTYH3, TUBB4B, TWF1, TWF2, TXNIP, UAP1L1, UBA7, UBE2C, UBE2S, UNC93B1, UTP14A, VAV1, VIL1, VMAC, VSTM2L, VWCE, WARS1, WIPF2, YBX3, YPEL2, YPEL3, ZC3H3, ZFHX3, ZFP36, ZFP36L2, ZKSCAN4, ZSWIM8

Column: jciinsight-7-153045-s290.xlsx-Lgr5_stem_cells-Murata2020_Lgr5_Stem-Cell_Colon_High
Caption: Supplemental table 4
Genes (169): ACOT1, ACSM3, ACSS1, ACSS2, APEX1, APP, AQP1, AQP4, ASCL2, ATXN10, BCKDHA, BCKDHB, BLNK, BPHL, BRD8, CCNB1, CD320, CD44, CDC42EP1, CDCA5, CDCA7, CDK4, CDO1, CHCHD6, CHEK2, CIBAR1, CITED4, CKAP2, CLCA4, CLIC4, CLIC6, CNN3, CSAD, CTTNBP2, DAPK2, DKC1, DMPK, DNAJC9, DTD1, EFNA4, EHF, EMP2, ENGASE, EPHB3, ERI1, FADS1, FAM13A, FBXO21, FGFR4, FHIT, FHL2, FLOT2, FTO, GAS6, GINS1, GINS4, GLRX, GRAMD1A, GRB7, GTF2I, HAUS4, HELLS, HES1, HMGB3, HMGCS2, HMGN1, IFITM2, IFITM3, IMMP2L, IMPDH2, INCENP, IRF2BP2, ISG20L2, ISYNA1, IVD, KCNE3, KCNQ1, KIF12, KIF20A, KRT23, LANCL1, LGR5, LHPP, LIMK2, LIPT2, LRIG1, LYSMD2, LZTS2, MACROD1, MAGED1, MARCKSL1, MCM2, MCM3, MCM4, MCM5, MCM6, MCM7, MFGE8, MIF, MPZL1, MSH2, MYC, NAP1L1, NGEF, NHP2, NME4, NMRAL1, NOXA1, NR2E3, NRM, NRTN, NUBPL, NUSAP1, PAICS, PCK2, PDGFA, PHGDH, PKIG, PLA2G4A, POLA2, POLR1E, PPP1R1B, PRELP, PRKACB, PROM1, PSIP1, RASA3, RGMB, RHBDF1, RIDA, RNF2, RNF32, RPA2, RRP1B, SCML4, SDSL, SEMA3B, SGK1, SHISA2, SLC12A2, SLC25A4, SLC27A1, SMO, SMOC2, SMPX, SOAT1, SOX4, SOX9, SPATA24, STK39, STMN1, SURF2, SYCN, TGIF1, TIFA, TIPE1, TLR2, TMEM9, TRIM28, TRIM32, TRIT1, TSPAN5, UHRF2, UROD, VDR, VGLL4, WDR55, WEE1, XRCC5

Column: jciinsight-7-153045-s290.xlsx-Lgr5_stem_cells-Yan2017-SIclusters_C1_non-cycling-Lgr5-GFP
Caption: Supplemental table 4
Genes (162): ACOT1, ACSM3, AFAP1L1, ALKBH2, ANGPT2, AP4M1, APEX1, AQP4, ARID5B, ARL4C, ASCL2, AVPI1, BCL2, BEX1, BEX4, CASP12, CBS, CCL5, CCN1, CCT4, CD320, CDC42EP1, CDCA7, CDCA7L, CDK6, CDO1, CDT1, CHST2, CITED4, CLDN8, CSAD, CTTNBP2, CYP2E1, CYYR1, DCTD, DDIT4, DLGAP1, DTL, DUS2, E2F1, ECSCR, EDN1, EFNA4, EHF, EIF2A, EIF3E, EIF3M, EMP2, EPDR1, EPHB3, ESAM, ESR1, ESRRG, ETFBKMT, EXTL1, FAM110B, FAM13A, FGFR4, FSTL1, GAS6, GPER1, GREB1, HES1, HMGCS2, HSD17B14, IFITM2, IFITM3, IFT43, IGFBP4, IMPA2, IMPDH2, JAML, KCNE3, KIF26B, KLHL8, KRT31, LBH, LCP1, LGR5, LIPT2, MCM2, MCM4, MCM6, MECOM, MGMT, MNX1, MPP3, MRI1, MYC, MYLK3, NME4, NOP53, NOXA1, NPM1, NR2E3, NRG4, NRN1, NRTN, NT5C3B, NUDT6, OLFM4, P2RY6, PAICS, PDGFA, PELI2, PHGDH, PHLDA3, PLA2G5, PMS1, PRCP, PRELP, PRSS8, PTGDS, PTPN14, PTPRO, RASSF10, RASSF5, RGCC, RGMB, RNF157, RNF43, RPL3, RRP1B, RRS1, RTCB, SCN2B, SDSL, SEMA3C, SHMT1, SLC12A2, SLC14A1, SLC1A2, SLC23A3, SLCO3A1, SMARCD3, SMO, SMOC2, SNAI3, SOAT1, SORBS2, SOX9, SP5, SYCN, SYNE4, TEAD2, TFAP4, TFPI, TGIF1, TGIF2, TIFA, TIMELESS, TMA16, TMEM171, TMEM213, TNFRSF19, TNS3, UNG, UTP14A, VPREB3, VWA2, ZBTB12, ZBTB38

Column: jciinsight-7-153045-s290.xlsx-Intestinal_epithelial_signaling-WNT-PCP_PATHWAY
Caption: Supplemental table 4
Genes (116): AP2A1, AP2A2, AP2B1, AP2M1, AP2S1, ARFIP2, ARHGEF19, ARRB2, BAIAP2, CDC42, CELSR1, CELSR2, CELSR3, CLTC, CTHRC1, CYFIP2, DAAM1, DMPK, DVL1, DVL2, DVL3, FZD1, FZD2, FZD3, FZD4, FZD5, FZD6, FZD7, GPC4, GPC6, GRHL3, MAGI2, MAP3K11, MAPK10, MAPK8, MAPK9, MED12, NCK1, PAK1, PAK2, PAK3, PARD6A, PFN1, PLD1, PRICKLE1, PRICKLE2, PSMA1, PSMA2, PSMA3, PSMA4, PSMA5, PSMA6, PSMA7, PSMA8, PSMB1, PSMB10, PSMB11, PSMB2, PSMB3, PSMB4, PSMB5, PSMB6, PSMB7, PSMB8, PSMB9, PSMC1, PSMC2, PSMC3, PSMC4, PSMC5, PSMC6, PSMD1, PSMD10, PSMD11, PSMD12, PSMD13, PSMD14, PSMD2, PSMD3, PSMD4, PSMD5, PSMD6, PSMD7, PSMD8, PSMD9, PSME1, PSME2, PSME3, PSME4, PSMF1, PTK7, RAC1, RHOA, ROR1, ROR2, RYK, SCRIB, SEM1, SFRP1, SFRP2, SFRP5, SMURF1, SMURF2, TIAM1, VANGL1, VANGL2, WAS, WASF1, WASF2, WNT1, WNT11, WNT5A, WNT5B, WNT7A, WNT7B, WNT9B
